Paper: PMC6386614
Gene lists read by software from the paper's tables and supplementary files (Rummagene). Names were converted to human gene symbols, whatever the organism studied; row order is not kept.

Column: v1.xml--AtomName
Genes (10): C12orf57 C2 C3 C4A C5 C6 C7 C9 HMX1 RLN2
